Gene lists read by software from the paper's tables and supplementary files (Rummagene). Names were converted to human gene symbols, whatever the organism studied; row order is not kept.

Genes (23): AGRP, CSF1, ESM1, EZR, FOLR1, IL16, IL6, IL6R, ITGA1, KITLG, LILRB4, MB, MIA, MPO, NTRK3, PTX3, RNASE3, TNFRSF10B, TNFRSF1A, TNFRSF1B, TNFSF10, TNFSF11, VEGFD
Column: dgac140.nxml--BMI
Caption: As presented in **Table 3**  Associations with diabetes incidence for internally replicated proteins that are specific to BMI or WHR (n = 4203)BMIAMGALEMMPRINKLK6Gal3hK11MMP10HE4REG4mAmPWHRPRSS8IL18CCL20CCL4IL8CDKN1ACXCL6CXCL11GDF15CHI3L1CA125LAPTGFbeta1CTSL1CASP3CXCL5HBEGFCXCL13IL7Dkk1MMP7OPGSRC

Genes (28): BSG, CASP3, CCL20, CCL4, CDKN1A, CHI3L1, CTSL, CXCL11, CXCL13, CXCL5, CXCL6, CXCL8, GAL, GDF15, HBEGF, IL18, IL7, KLK11, KLK6, MMP10, MMP7, MUC16, PRSS8, REG4, SRC, TNFRSF11B, WFDC2, XPNPEP2
Column: dgac140.nxml--Proteins

Paper: PMC9202718
